Gene lists read by software from the paper's tables and supplementary files (Rummagene). Names were converted to human gene symbols, whatever the organism studied; row order is not kept.

Genes (4): CDO1 PLIN1 PPARG SCD
Column: 726_2021_3071_MOESM1_ESM.docx-2-GENE
Caption: Supplementary file1 (DOCX 1717 KB)

Paper: PMC8521515
